Paper: PMC7195435
Source: Rummagene, which extracts columns of genes from supplementary tables. Genes are given as human symbols even where the study used another organism, and not in the table's order.

Column: 41467_2020_15932_MOESM7_ESM.csv--Unnamed_17
Caption: Dataset 7
Genes (32): APOE, C16orf95, CARF, COL4A2, CYP20A1, DCAKD, DEGS2, DENND1B, EFEMP1, EPN2, EVL, HBEGF, ICA1L, KANSL1, KLHL24, MAPT, MTFMT, NBEAL1, NMT1, PLEKHG1, RPL37A, SH3PXD2A, SLC51B, SMARCAL1, SPIRE2, TCF25, TRIM47, TRIM65, VCAN, WBP2, WDR12, ZAN

Column: 41467_2020_15932_MOESM7_ESM.csv--Unnamed_18
Caption: Dataset 7
Genes (37): APOE, C16orf95, CARF, COL4A2, CYP20A1, DCAKD, DEGS2, DENND1B, EFEMP1, EPN2, EVL, HBEGF, HLA-B, ICA1L, KANSL1, KLHL24, LINC02210-CRHR1, MAPT, MTFMT, NBEAL1, NMT1, OR2J2, PLEKHG1, RPL37A, SH3PXD2A, SLC51B, SMARCAL1, SPIRE2, STN1, TCF25, TRIM47, TRIM65, VCAN, WBP2, WDR12, ZAN, ZFP57

Column: 41467_2020_Article_15932.nxml--HGNC_genes
Caption: We conducted a GWAS on WMH in **1**  Top association SNPs for independent loci for WMH meta-analysisDENND1BAC098824.6aEFEMP1AC007319.1ICA1L, WDR12, CARF, NBEAL1, CYP20A1KLHL24CTC-441N14.4PLEKHG1ZANSH3PXD2ACOL4A2EVL, DEGS2MTFMT, SLC51BRP11-437L7.1aC16orf95EPN2DCAKD, NMT1WBP2, TRIM47, TRIM65APOE
Genes (10): APOE, C16orf95, COL4A2, DENND1B, EFEMP1, EPN2, KLHL24, PLEKHG1, SH3PXD2A, ZAN

Column: 41467_2020_15932_MOESM8_ESM.csv--Unnamed_5; 41467_2020_15932_MOESM8_ESM.csv--Unnamed_6
Caption: Dataset 8
Genes (49): ACBD4, ACOX1, ADAMTSL4, ANKHD1-EIF4EBP3, B9D1, BTN3A2, CALCRL, CARF, CD14, CD82, CDK10, DCAKD, DEF8, EFEMP1, EIF4EBP3, EPN2, FAM117B, FBF1, GALK1, GNA13, GPANK1, HEXIM1, ICA1L, KLHL24, MAPT, MC1R, MICA, NBEAL1, NEURL1, NMT1, PLEKHM1, RASL12, RECQL5, RNF112, SEC14L6, SLC25A44, SLC35A4, SMARCAL1, SPG21, SRA1, TRIM47, TRIM65, UNC13D, VARS2, VCAN, VPS9D1, WBP2, ZNF165, ZSCAN16
